Paper: PMC4349413
Gene lists read by software from the paper's tables and supplementary files (Rummagene). Names were converted to human gene symbols, whatever the organism studied; row order is not kept.

Column: v1.xml-Table_1-Genesymbol
Genes (8): POU3F1, POU2F2, POU2F1, POU5F1, POU3F3, POU3F4, POU3F2, POU2F3
